Paper: PMC5550424 (part 8 of 14)
Gene lists read by software from the paper's tables and supplementary files (Rummagene). Names were converted to human gene symbols, whatever the organism studied; row order is not kept.

Column: 41467_2017_212_MOESM4_ESM.xlsx-Hematlas-Genesets-Unnamed_315
Caption: to compute the associations of each ncRNA with over 6000 gene sets18 (Supplementary Data **3**)  Supplementary Data 3
Genes (15): ARHGEF6, ATP6V0E2, CDC45, CKAP4, EEF1E1, EGR3, GCSH, GRID1, HTRA3, LMO1, NFE2, PAX1, PVR, RABGEF1, SUZ12

Column: 41467_2017_212_MOESM4_ESM.xlsx-Hematlas-Genesets-Unnamed_316
Caption: to compute the associations of each ncRNA with over 6000 gene sets18 (Supplementary Data **3**)  Supplementary Data 3
Genes (17): ACVR1B, ARHGEF12, BRINP2, CD99, COQ3, EFNA3, ERP29, HLA-A, HS3ST2, MGARP, MSX1, RNF144B, SHANK3, TACC3, TENM1, TMEM98, ZNF273

Column: 41467_2017_212_MOESM4_ESM.xlsx-Hematlas-Genesets-Unnamed_317
Caption: to compute the associations of each ncRNA with over 6000 gene sets18 (Supplementary Data **3**)  Supplementary Data 3
Genes (18): APEX1, CCDC91, CD79B, CDK14, CLEC16A, CLIC5, EFNA2, EPB41L5, GABRA4, ICA1, MATN2, MSX2, PREX2, SLC9A3, TAF12, TENM2, TP53, UCN

Column: 41467_2017_212_MOESM4_ESM.xlsx-Hematlas-Genesets-Unnamed_318
Caption: to compute the associations of each ncRNA with over 6000 gene sets18 (Supplementary Data **3**)  Supplementary Data 3
Genes (16): AKR1C3, CSMD3, EBF4, FZD6, GRB2, HOXB8, ICAM5, LTBP2, MNAT1, MRPL24, MTO1, NTN1, PLAT, RAD23B, RBSN, TAF15

Column: 41467_2017_212_MOESM4_ESM.xlsx-Hematlas-Genesets-Unnamed_319
Caption: to compute the associations of each ncRNA with over 6000 gene sets18 (Supplementary Data **3**)  Supplementary Data 3
Genes (16): ADCYAP1, AQP11, AQP5, ARID4A, CCNA2, DUSP8, ICOSLG, KLHL35, LPL, MYC, NUP50, OGN, SLCO2A1, TACC2, TARBP2, WDR77

Column: 41467_2017_212_MOESM4_ESM.xlsx-Hematlas-Genesets-Unnamed_320
Caption: to compute the associations of each ncRNA with over 6000 gene sets18 (Supplementary Data **3**)  Supplementary Data 3
Genes (15): ACAD8, ACOT13, DRD4, DUSP15, HNF1B, ID1, ITIH5, NEBL, OSMR, OTOP3, RNMT, RPL23A, RPS6KA4, TBC1D17, UBN1

Column: 41467_2017_212_MOESM4_ESM.xlsx-Hematlas-Genesets-Unnamed_321
Caption: to compute the associations of each ncRNA with over 6000 gene sets18 (Supplementary Data **3**)  Supplementary Data 3
Genes (16): ADARB2, DUOXA2, FASTKD4, IER3, IRX5, LAPTM5, MEGF11, MRPL11, NEFM, RASGRP2, SPHK1, STX17, TMEFF2, TMEM183A, TRAPPC10, USP8

Column: 41467_2017_212_MOESM4_ESM.xlsx-Hematlas-Genesets-Unnamed_322
Caption: to compute the associations of each ncRNA with over 6000 gene sets18 (Supplementary Data **3**)  Supplementary Data 3
Genes (16): CEACAM1, DUOX2, FBXL5, HBA2, HHIP, IER5L, KCNK17, NARS1, NEFL, P2RY14, PTCHD1, STARD8, TCEA1, TOP2A, TUBB3, VPS26A

Column: 41467_2017_212_MOESM4_ESM.xlsx-Hematlas-Genesets-Unnamed_323
Caption: to compute the associations of each ncRNA with over 6000 gene sets18 (Supplementary Data **3**)  Supplementary Data 3
Genes (17): APOL6, CDKN3, CLIP4, DDAH1, DTX1, IGFBP4, LHX5, MAB21L2, NETO1, NFIX, PACS1, SERPINH1, SHISA2, SKA2, STAT4, TCP1, TNFRSF1A

Column: 41467_2017_212_MOESM4_ESM.xlsx-Hematlas-Genesets-Unnamed_324
Caption: to compute the associations of each ncRNA with over 6000 gene sets18 (Supplementary Data **3**)  Supplementary Data 3
Genes (17): DPYSL5, FGF3, FZD5, ICA1, IGFBP7, NDUFB11, NEFM, NEUROD2, NFKB1, PAIP2B, SAC3D1, SPATA18, STOML2, THRAP3, TRIM33, WFS1, WNT6

Column: 41467_2017_212_MOESM4_ESM.xlsx-Hematlas-Genesets-Unnamed_325
Caption: to compute the associations of each ncRNA with over 6000 gene sets18 (Supplementary Data **3**)  Supplementary Data 3
Genes (16): ADRB1, AFDN, ALOX5, CCNB2, CD1C, DOCK3, IL17D, KCNA1, MRPS33, NEUROG1, PAPSS2, RNASE2, SPAG6, TFPI2, TIAL1, ZNF254

Column: 41467_2017_212_MOESM4_ESM.xlsx-Hematlas-Genesets-Unnamed_326
Caption: to compute the associations of each ncRNA with over 6000 gene sets18 (Supplementary Data **3**)  Supplementary Data 3
Genes (16): CAST, DNAJC22, DUSP14, GPC5, HBA2, IL6R, MCM4, MFAP1, NEUROG2, PAQR5, PCSK9, PDXP, SAMD11, TIMM9, VMA21, ZCCHC9

Column: 41467_2017_212_MOESM4_ESM.xlsx-Hematlas-Genesets-Unnamed_327
Caption: to compute the associations of each ncRNA with over 6000 gene sets18 (Supplementary Data **3**)  Supplementary Data 3
Genes (16): CERS6, CKS2, CYP4A11, DMRT3, ECI1, ESX1, HOXC12, HTRA2, IL6R, IRAK3, NEUROG3, NKX6-1, PARD3B, SDC4, SLC30A3, TM9SF4

Column: 41467_2017_212_MOESM4_ESM.xlsx-Hematlas-Genesets-Unnamed_328
Caption: to compute the associations of each ncRNA with over 6000 gene sets18 (Supplementary Data **3**)  Supplementary Data 3
Genes (16): BTG2, BUB3, CCBE1, CDK9, CH25H, DMBX1, FOXO4, IFNA5, IRF5, MMP13, NEGR1, NFATC1, PARD6B, RBM38, TNFAIP1, UBXN2B

Column: 41467_2017_212_MOESM4_ESM.xlsx-Hematlas-Genesets-Unnamed_329
Caption: to compute the associations of each ncRNA with over 6000 gene sets18 (Supplementary Data **3**)  Supplementary Data 3
Genes (16): CORO6, DLX4, LMO2, NFIX, PCDH10, PDCD2, PPM1E, PRPSAP1, PSMA5, SHOX2, TBX21, TLN2, TNPO3, TRIM44, TRIO, ZNF493

Column: 41467_2017_212_MOESM4_ESM.xlsx-Hematlas-Genesets-Unnamed_330
Caption: to compute the associations of each ncRNA with over 6000 gene sets18 (Supplementary Data **3**)  Supplementary Data 3
Genes (17): ANTXR1, AXL, DLX3, FRMD3, GMPR, IRS4, LGI1, NHLH2, NT5C1A, PCDHB3, SELENBP1, SIDT1, SLC15A4, SPAG5, SPART, TOE1, TRMO

Column: 41467_2017_212_MOESM4_ESM.xlsx-Hematlas-Genesets-Unnamed_331
Caption: to compute the associations of each ncRNA with over 6000 gene sets18 (Supplementary Data **3**)  Supplementary Data 3
Genes (16): APOB, CXCL2, DLL4, FTO, GPR27, GSC, ITGA1, KCNK12, NKX1-2, PCOLCE2, PDPN, PNPT1, SIPA1L3, SLC6A3, TOMM20, ZNF680

Column: 41467_2017_212_MOESM4_ESM.xlsx-Hematlas-Genesets-Unnamed_332
Caption: to compute the associations of each ncRNA with over 6000 gene sets18 (Supplementary Data **3**)  Supplementary Data 3
Genes (15): BCL2, COL25A1, CPSF3, DENND5A, DLL1, DPP6, HOXB2, ITGB5, KRR1, NBL1, NEUROD1, NKX2-2, PDE10A, POLD1, TOPORS

Column: 41467_2017_212_MOESM4_ESM.xlsx-Hematlas-Genesets-Unnamed_333
Caption: to compute the associations of each ncRNA with over 6000 gene sets18 (Supplementary Data **3**)  Supplementary Data 3
Genes (17): CD74, DHX34, DLK2, DTL, EMID1, ITGA4, JAG1, NEK9, NKX2-3, PDE3A, PPP2R5B, SACK1D, SHC4, STMN2, TBX21, TRAPPC4, VAMP5

Column: 41467_2017_212_MOESM4_ESM.xlsx-Hematlas-Genesets-Unnamed_334
Caption: to compute the associations of each ncRNA with over 6000 gene sets18 (Supplementary Data **3**)  Supplementary Data 3
Genes (17): DLGAP4, ELK3, JAG2, MRPL57, NCOA7, NKX2-4, OLIG2, PAPPA2, PDE3B, PIGZ, SHC4, SINHCAF, SLC4A7, SLC7A6, SPAG6, TGOLN2, TRAPPC6B

Column: 41467_2017_212_MOESM4_ESM.xlsx-Hematlas-Genesets-Unnamed_335
Caption: to compute the associations of each ncRNA with over 6000 gene sets18 (Supplementary Data **3**)  Supplementary Data 3
Genes (17): ADSL, APLP2, DCAF12, DHH, DUSP4, EGR3, EVA1C, GOLT1B, GYPC, HTR1B, IVD, KAZALD1, NKX2-5, PDE8B, PRKG1, PRR16, TRIM8

Column: 41467_2017_212_MOESM4_ESM.xlsx-Hematlas-Genesets-Unnamed_336
Caption: to compute the associations of each ncRNA with over 6000 gene sets18 (Supplementary Data **3**)  Supplementary Data 3
Genes (16): ALG10B, DBX1, HLX, IER5L, KCNE5, NUP210, PDE9A, PHACTR4, POU4F3, PTF1A, PTX3, RPL27, RTL4, SLC16A5, SQLE, TRIP13

Column: 41467_2017_212_MOESM4_ESM.xlsx-Hematlas-Genesets-Unnamed_337
Caption: to compute the associations of each ncRNA with over 6000 gene sets18 (Supplementary Data **3**)  Supplementary Data 3
Genes (16): ACTN2, CYFIP2, DBN1, DPY19L2, FLRT2, GRK3, HFE, KCNE3, LYN, MUC5AC, NKX6-1, NRBP2, PEG10, SLCO5A1, SPIN4, TRNT1

Column: 41467_2017_212_MOESM4_ESM.xlsx-Hematlas-Genesets-Unnamed_338
Caption: to compute the associations of each ncRNA with over 6000 gene sets18 (Supplementary Data **3**)  Supplementary Data 3
Genes (14): CACNA1D, COL27A1, CYP1A1, GIMAP5, GYPC, IRX3, KCNJ11, NKX6-2, NSUN7, PHACTR1, RASSF5, RRP8, SEMA3D, SQSTM1

Column: 41467_2017_212_MOESM4_ESM.xlsx-Hematlas-Genesets-Unnamed_339
Caption: to compute the associations of each ncRNA with over 6000 gene sets18 (Supplementary Data **3**)  Supplementary Data 3
Genes (15): CDC25A, CSTB, CUEDC1, DLX2, GATA4, ITGA7, KCNJ8, LMX1B, NOL3, PARP8, PHACTR2, PPP2CB, PRNP, RPL34, UBE2I

Column: 41467_2017_212_MOESM4_ESM.xlsx-Hematlas-Genesets-Unnamed_340
Caption: to compute the associations of each ncRNA with over 6000 gene sets18 (Supplementary Data **3**)  Supplementary Data 3
Genes (15): CRABP1, FAM234B, GOLGA8B, ITGB4, KCNA5, KCNK12, N4BP2L1, NHSL2, NOL4, NTRK2, PHEX, QDPR, SHC4, UBQLN4, VAX2

Column: 41467_2017_212_MOESM4_ESM.xlsx-Hematlas-Genesets-Unnamed_341
Caption: to compute the associations of each ncRNA with over 6000 gene sets18 (Supplementary Data **3**)  Supplementary Data 3
Genes (14): ABR, CDKL5, CPNE5, FANCA, GSC2, HOXD1, JADE3, KCNK6, NPAS2, OIP5, RAB24, RALBP1, TTC19, UNG

Column: 41467_2017_212_MOESM4_ESM.xlsx-Hematlas-Genesets-Unnamed_342
Caption: to compute the associations of each ncRNA with over 6000 gene sets18 (Supplementary Data **3**)  Supplementary Data 3
Genes (15): ARF3, ARMH4, BCL2L2, COMP, CSF1, GDE1, IMPDH2, KCTD12, NPNT, PABPC1L2A, PHLDB2, RYR3, SFRP5, SMC1A, VPS16

Column: 41467_2017_212_MOESM4_ESM.xlsx-Hematlas-Genesets-Unnamed_343
Caption: to compute the associations of each ncRNA with over 6000 gene sets18 (Supplementary Data **3**)  Supplementary Data 3
Genes (14): BATF3, C1GALT1C1, CDH2, COL2A1, DMRT3, GPR68, KCTD19, MTRF1L, NPTX1, PTF1A, RAD54L, RASGRF2, RCC1L, TMED10

Column: 41467_2017_212_MOESM4_ESM.xlsx-Hematlas-Genesets-Unnamed_344
Caption: to compute the associations of each ncRNA with over 6000 gene sets18 (Supplementary Data **3**)  Supplementary Data 3
Genes (15): CD2AP, COL14A1, COX7A1, DCAF11, DIO3, DTWD2, EXT2, HOXC11, KCNJ2, NPAS1, NR2E1, PKP2, POGLUT3, SDHAF3, SPINK6

Column: 41467_2017_212_MOESM4_ESM.xlsx-Hematlas-Genesets-Unnamed_345
Caption: to compute the associations of each ncRNA with over 6000 gene sets18 (Supplementary Data **3**)  Supplementary Data 3
Genes (16): ASTN2, CEP68, COL12A1, DYNC2I2, GALNT4, KIF13A, LRRC71, NIBAN2, NPL, NR2F2, PLAC8L1, QKI, RBM3, RNASE1, SLC30A2, SLC35F3

Column: 41467_2017_212_MOESM4_ESM.xlsx-Hematlas-Genesets-Unnamed_346
Caption: to compute the associations of each ncRNA with over 6000 gene sets18 (Supplementary Data **3**)  Supplementary Data 3
Genes (15): ACTR3, CNTN2, FAM8A1, KCNQ3, KIF1B, LIMK2, MYL6, NRN1, OLIG1, PRKACG, STK32B, TMEM87A, TNNI1, WEE1, ZFHX3

Column: 41467_2017_212_MOESM4_ESM.xlsx-Hematlas-Genesets-Unnamed_347
Caption: to compute the associations of each ncRNA with over 6000 gene sets18 (Supplementary Data **3**)  Supplementary Data 3
Genes (14): CHRDL2, HAP1, KIF6, MAP6, NRP1, PAK2, PI4K2B, PIGZ, PLCB1, RARRES2, SOX21, TBX22, XPO5, ZBTB34

Column: 41467_2017_212_MOESM4_ESM.xlsx-Hematlas-Genesets-Unnamed_348
Caption: to compute the associations of each ncRNA with over 6000 gene sets18 (Supplementary Data **3**)  Supplementary Data 3
Genes (14): ANPEP, ATOH1, CFAP299, CHRD, MCL1, NPR3, NRP2, PLCB4, RER1, RGCC, RPL15, TBX1, XRN2, ZNF274

Column: 41467_2017_212_MOESM4_ESM.xlsx-Hematlas-Genesets-Unnamed_349
Caption: to compute the associations of each ncRNA with over 6000 gene sets18 (Supplementary Data **3**)  Supplementary Data 3
Genes (15): ALX1, CAMK2N1, CHN2, CILK1, GATA3, GFPT1, JAK2, KCNF1, KLF4, NEIL3, NTF3, PIK3R1, PLCL1, VSX2, ZBTB37

Column: 41467_2017_212_MOESM4_ESM.xlsx-Hematlas-Genesets-Unnamed_350
Caption: to compute the associations of each ncRNA with over 6000 gene sets18 (Supplementary Data **3**)  Supplementary Data 3
Genes (15): ADAM10, CH25H, GRM6, IRX4, KLF5, NBEA, NTN1, PLS1, POPDC1, PSMD7, RALB, RIPK2, SPAG6, SWI5, ZCCHC7

Column: 41467_2017_212_MOESM4_ESM.xlsx-Hematlas-Genesets-Unnamed_351
Caption: to compute the associations of each ncRNA with over 6000 gene sets18 (Supplementary Data **3**)  Supplementary Data 3
Genes (15): ADGRA2, AGXT, ATP2A2, CEBPB, CHKB, CLEC14A, GDNF, HOXD11, KLF9, NTRK3, PCK2, PLXNA2, RAB11FIP3, SLFN5, ZDHHC16

Column: 41467_2017_212_MOESM4_ESM.xlsx-Hematlas-Genesets-Unnamed_352
Caption: to compute the associations of each ncRNA with over 6000 gene sets18 (Supplementary Data **3**)  Supplementary Data 3
Genes (15): ANKRD18A, CDX2, CLDND1, ERG, KRT18, NPY5R, OCLN, PNMA2, RPA2, RPLP2, SHISA6, TMED5, TMEM255B, TMEM256, ZFP36L2

Column: 41467_2017_212_MOESM4_ESM.xlsx-Hematlas-Genesets-Unnamed_353
Caption: to compute the associations of each ncRNA with over 6000 gene sets18 (Supplementary Data **3**)  Supplementary Data 3
Genes (14): ARID5B, BMP8A, CDK18, CRYBA2, HNRNPA3, KBTBD8, KRT8, MON2, OLIG1, PIP5K1B, PODXL, RCSD1, XPNPEP3, ZGPAT

Column: 41467_2017_212_MOESM4_ESM.xlsx-Hematlas-Genesets-Unnamed_354
Caption: to compute the associations of each ncRNA with over 6000 gene sets18 (Supplementary Data **3**)  Supplementary Data 3
Genes (14): CDC42EP1, CMTM8, CTNND2, DMD, GALNT2, GATA4, KCNK12, LAMA3, OLIG2, POSTN, RTN4RL2, SLC22A4, ZMYND12, ZNF614

Column: 41467_2017_212_MOESM4_ESM.xlsx-Hematlas-Genesets-Unnamed_355
Caption: to compute the associations of each ncRNA with over 6000 gene sets18 (Supplementary Data **3**)  Supplementary Data 3
Genes (14): CDC42BPA, CFAP91, DLL4, HOXC6, LANCL3, MSI1, OLIG3, POU4F1, PROK2, SLC18A1, STIL, TDRKH, TRADD, ZNHIT1

Column: 41467_2017_212_MOESM4_ESM.xlsx-Hematlas-Genesets-Unnamed_356
Caption: to compute the associations of each ncRNA with over 6000 gene sets18 (Supplementary Data **3**)  Supplementary Data 3
Genes (12): CD276, HEXA, HS6ST2, NCAM1, NPC1, ONECUT1, PLAT, PPARG, REPS2, SPTB, TPT1, ZNHIT2

Column: 41467_2017_212_MOESM4_ESM.xlsx-Hematlas-Genesets-Unnamed_357
Caption: to compute the associations of each ncRNA with over 6000 gene sets18 (Supplementary Data **3**)  Supplementary Data 3
Genes (13): CD14, DDX39A, EPHB1, GLO1, KCNMA1, LDLRAP1, NR2C1, ONECUT2, PLA2R1, PPFIA2, SAR1A, SLC6A20, VAX2

Column: 41467_2017_212_MOESM4_ESM.xlsx-Hematlas-Genesets-Unnamed_358
Caption: to compute the associations of each ncRNA with over 6000 gene sets18 (Supplementary Data **3**)  Supplementary Data 3
Genes (14): ADCY8, ADIPOR2, CCR9, CD99, DMRT3, HOOK2, LFNG, ONECUT3, PPP1CC, PPP1R13B, REPS2, RIBC2, SYTL2, WNT1

Column: 41467_2017_212_MOESM4_ESM.xlsx-Hematlas-Genesets-Unnamed_359
Caption: to compute the associations of each ncRNA with over 6000 gene sets18 (Supplementary Data **3**)  Supplementary Data 3
Genes (13): ADIPOR1, C1orf115, C1orf54, CASP4, CCNO, CHRD, DACH1, DRC9, KDM3B, LGALS3, OSR1, PPP1R9A, RPL34

Column: 41467_2017_212_MOESM4_ESM.xlsx-Hematlas-Genesets-Unnamed_360
Caption: to compute the associations of each ncRNA with over 6000 gene sets18 (Supplementary Data **3**)  Supplementary Data 3
Genes (14): B4GALNT1, CCND1, ILDR2, LGR4, MSX1, NASP, OSR2, PPIA, PPP2R2C, PRAME, PSMG1, SUSD4, SYNJ2BP, ZNF646

Column: 41467_2017_212_MOESM4_ESM.xlsx-Hematlas-Genesets-Unnamed_361
Caption: to compute the associations of each ncRNA with over 6000 gene sets18 (Supplementary Data **3**)  Supplementary Data 3
Genes (14): CCDC40, DSCAML1, DUS1L, FZD5, ICAM5, IGF2BP3, LHFPL2, MLLT3, OTP, PODN, PPP4R4, PRDM12, PTTG2, TARDBP

Column: 41467_2017_212_MOESM4_ESM.xlsx-Hematlas-Genesets-Unnamed_362
Caption: to compute the associations of each ncRNA with over 6000 gene sets18 (Supplementary Data **3**)  Supplementary Data 3
Genes (14): ANKRD20A1, CCDC136, CDH23, DIDO1, EPHA2, HOXC9, LIN7B, LST1, OPRK1, OTX1, PRKAA2, UBAP2, UBE2E2, ZNF483

Column: 41467_2017_212_MOESM4_ESM.xlsx-Hematlas-Genesets-Unnamed_363
Caption: to compute the associations of each ncRNA with over 6000 gene sets18 (Supplementary Data **3**)  Supplementary Data 3
Genes (14): CASKIN1, CGB8, CSK, LITAF, LMO1, MIS18A, OVOL1, PRKCH, RGS9BP, S1PR2, SLC44A2, TBR1, UHRF1, ZMAT5

Column: 41467_2017_212_MOESM4_ESM.xlsx-Hematlas-Genesets-Unnamed_364
Caption: to compute the associations of each ncRNA with over 6000 gene sets18 (Supplementary Data **3**)  Supplementary Data 3
Genes (13): C1D, CARD10, CASP1, DCAF13, HEY1, IRS2, LMO2, MTMR4, PALM, PANK4, SOX7, TRIM9, UBE2K

Column: 41467_2017_212_MOESM4_ESM.xlsx-Hematlas-Genesets-Unnamed_365
Caption: to compute the associations of each ncRNA with over 6000 gene sets18 (Supplementary Data **3**)  Supplementary Data 3
Genes (10): DUSP4, FGF3, FTMT, FURIN, NR4A1, PAQR9, PIGP, PROK2, PTAR1, SLC1A2

Column: 41467_2017_212_MOESM4_ESM.xlsx-Hematlas-Genesets-Unnamed_366
Caption: to compute the associations of each ncRNA with over 6000 gene sets18 (Supplementary Data **3**)  Supplementary Data 3
Genes (12): ATG12, CAMK2N1, CBARP, CLSTN1, CPM, GPC3, LGALS3, PAX1, PROM1, TCEAL1, WASL, ZBTB7A

Column: 41467_2017_212_MOESM4_ESM.xlsx-Hematlas-Genesets-Unnamed_367
Caption: to compute the associations of each ncRNA with over 6000 gene sets18 (Supplementary Data **3**)  Supplementary Data 3
Genes (11): ADCY9, BTG2, CADM4, CCNJ, FAM168B, IDI1, KCNK2, PAX2, PGR, RPS27, SELPLG

Column: 41467_2017_212_MOESM4_ESM.xlsx-Hematlas-Genesets-Unnamed_368
Caption: to compute the associations of each ncRNA with over 6000 gene sets18 (Supplementary Data **3**)  Supplementary Data 3
Genes (11): AFF2, CACNB3, GIP, MANEAL, MPZ, PAX3, PDE4DIP, PTGS2, TGFBI, USP37, WNT3A

Column: 41467_2017_212_MOESM4_ESM.xlsx-Hematlas-Genesets-Unnamed_369
Caption: to compute the associations of each ncRNA with over 6000 gene sets18 (Supplementary Data **3**)  Supplementary Data 3
Genes (12): CACNA1E, CACNA1G, CLIP3, EOMES, FAM162A, FBXO39, NUP43, PAX5, PIGV, PTPN3, TGFBR1, TMEM185B

Column: 41467_2017_212_MOESM4_ESM.xlsx-Hematlas-Genesets-Unnamed_370
Caption: to compute the associations of each ncRNA with over 6000 gene sets18 (Supplementary Data **3**)  Supplementary Data 3
Genes (11): CABP1, CENPF, IRX1, KDM4C, LONRF3, NELL1, ONECUT1, PAX6, PTPRB, SAR1A, SLC16A10

Column: 41467_2017_212_MOESM4_ESM.xlsx-Hematlas-Genesets-Unnamed_371
Caption: to compute the associations of each ncRNA with over 6000 gene sets18 (Supplementary Data **3**)  Supplementary Data 3
Genes (11): C1QL2, DLEC1, DMC1, ELAVL1, GADD45G, MIGA1, PAX7, PRKD1, PTPRD, SIM2, SLIT2

Column: 41467_2017_212_MOESM4_ESM.xlsx-Hematlas-Genesets-Unnamed_372
Caption: to compute the associations of each ncRNA with over 6000 gene sets18 (Supplementary Data **3**)  Supplementary Data 3
Genes (10): ATOH1, BNC1, CXADR, NEK2, NPY5R, PAX8, QRFPR, RPRML, RUNX2, TGM2

Column: 41467_2017_212_MOESM4_ESM.xlsx-Hematlas-Genesets-Unnamed_373
Caption: to compute the associations of each ncRNA with over 6000 gene sets18 (Supplementary Data **3**)  Supplementary Data 3
Genes (10): ABHD15, BMP1, DSCAML1, GH1, ITGB5, PARM1, PAX9, PRDM12, RAB31, RPL7A

Column: 41467_2017_212_MOESM4_ESM.xlsx-Hematlas-Genesets-Unnamed_374
Caption: to compute the associations of each ncRNA with over 6000 gene sets18 (Supplementary Data **3**)  Supplementary Data 3
Genes (10): BIK, CHODL, GRIK1, KICS2, MRAS, PCDH1, PRDM13, RAVER2, RPN1, SEC63

Column: 41467_2017_212_MOESM4_ESM.xlsx-Hematlas-Genesets-Unnamed_375
Caption: to compute the associations of each ncRNA with over 6000 gene sets18 (Supplementary Data **3**)  Supplementary Data 3
Genes (9): CRIM1, EXT2, HOXB13, KCNJ9, PAX7, PCDH10, PRUNE1, RBM11, SLC37A3

Column: 41467_2017_212_MOESM4_ESM.xlsx-Hematlas-Genesets-Unnamed_376
Caption: to compute the associations of each ncRNA with over 6000 gene sets18 (Supplementary Data **3**)  Supplementary Data 3
Genes (11): BARX1, CD8A, COL19A1, GAB1, HES2, ITIH5, LRRC8C, PCDH18, RBM14, SMC4, ZNF611

Column: 41467_2017_212_MOESM4_ESM.xlsx-Hematlas-Genesets-Unnamed_377
Caption: to compute the associations of each ncRNA with over 6000 gene sets18 (Supplementary Data **3**)  Supplementary Data 3
Genes (10): BACE1, BARHL1, H2AC15, IMPDH1, INPP5K, PCDH7, RBM24, TCEA3, VKORC1, WEE1

Column: 41467_2017_212_MOESM4_ESM.xlsx-Hematlas-Genesets-Unnamed_378
Caption: to compute the associations of each ncRNA with over 6000 gene sets18 (Supplementary Data **3**)  Supplementary Data 3
Genes (11): ADGRB2, GABRA4, GPD1L, IRX5, LZTFL1, MDC1, PCDH8, PTPRT, RBP7, RETREG1, TIAL1

Column: 41467_2017_212_MOESM4_ESM.xlsx-Hematlas-Genesets-Unnamed_379
Caption: to compute the associations of each ncRNA with over 6000 gene sets18 (Supplementary Data **3**)  Supplementary Data 3
Genes (11): ARHGAP17, BAHCC1, BNC1, HTR1A, NFIA, PCDHGA10, PDE8B, RBPMS, RPS13, SENP2, STK10

Column: 41467_2017_212_MOESM4_ESM.xlsx-Hematlas-Genesets-Unnamed_380
Caption: to compute the associations of each ncRNA with over 6000 gene sets18 (Supplementary Data **3**)  Supplementary Data 3
Genes (11): B4GALNT2, CAMK2N1, CD44, HSBP1, IGFBP3, PCDHGA11, RBPMS2, RPS6KA3, SOX10, SPTBN4, ZNF787

Column: 41467_2017_212_MOESM4_ESM.xlsx-Hematlas-Genesets-Unnamed_381
Caption: to compute the associations of each ncRNA with over 6000 gene sets18 (Supplementary Data **3**)  Supplementary Data 3
Genes (11): AIF1L, ARL4C, AVPR1B, FGF9, FUT4, HNRNPK, HTR7, MGAT2, PCDHGA12, RCAN3, SSTR2

Column: 41467_2017_212_MOESM4_ESM.xlsx-Hematlas-Genesets-Unnamed_382
Caption: to compute the associations of each ncRNA with over 6000 gene sets18 (Supplementary Data **3**)  Supplementary Data 3
Genes (11): AVP, DEPP1, EZH2, GNA14, LAYN, LRRTM1, PCDHGA3, REEP1, SCN4A, SLC27A2, SLFN11

Column: 41467_2017_212_MOESM4_ESM.xlsx-Hematlas-Genesets-Unnamed_383
Caption: to compute the associations of each ncRNA with over 6000 gene sets18 (Supplementary Data **3**)  Supplementary Data 3
Genes (11): ANKFY1, ATXN1, DLX4, FOXE1, H3C2, OSGIN2, PAPSS2, PCDHGA5, PPP3CB, RBP4, RELN

Column: 41467_2017_212_MOESM4_ESM.xlsx-Hematlas-Genesets-Unnamed_384
Caption: to compute the associations of each ncRNA with over 6000 gene sets18 (Supplementary Data **3**)  Supplementary Data 3
Genes (10): ASB8, CYP26C1, MAB21L2, MEST, MTM1, PCDHGA8, RIMKLB, RTN3, SRXN1, ZNF839

Column: 41467_2017_212_MOESM4_ESM.xlsx-Hematlas-Genesets-Unnamed_385
Caption: to compute the associations of each ncRNA with over 6000 gene sets18 (Supplementary Data **3**)  Supplementary Data 3
Genes (11): ARX, FLI1, HLX, IGSF21, NFIB, NLRP8, PCDHGA9, PRR18, PTP4A2, RNF128, RPS4X

Column: 41467_2017_212_MOESM4_ESM.xlsx-Hematlas-Genesets-Unnamed_386
Caption: to compute the associations of each ncRNA with over 6000 gene sets18 (Supplementary Data **3**)  Supplementary Data 3
Genes (10): ARID3C, COXFA4L2, FZD10, HNRNPM, PCDHGB1, PLXNA2, PSMF1, RNF144B, RPS29, UTP3

Column: 41467_2017_212_MOESM4_ESM.xlsx-Hematlas-Genesets-Unnamed_387
Caption: to compute the associations of each ncRNA with over 6000 gene sets18 (Supplementary Data **3**)  Supplementary Data 3
Genes (11): ARHGEF40, ARL9, CDC40, FAM89A, PCDHGB2, PM20D2, PTBP2, PYCARD, RNF157, SACK1D, WNT10A

Column: 41467_2017_212_MOESM4_ESM.xlsx-Hematlas-Genesets-Unnamed_388
Caption: to compute the associations of each ncRNA with over 6000 gene sets18 (Supplementary Data **3**)  Supplementary Data 3
Genes (11): ANKRD34A, BACE2, BMP3, DLX1, HES1, KAZALD1, MAN2A1, METRNL, PCDHGB5, RNF180, THOC2

Column: 41467_2017_212_MOESM4_ESM.xlsx-Hematlas-Genesets-Unnamed_389
Caption: to compute the associations of each ncRNA with over 6000 gene sets18 (Supplementary Data **3**)  Supplementary Data 3
Genes (10): AMER1, DLL4, ITPKA, MCUB, MYOD1, PCDHGB6, PLS3, RPA4, SPON1, VAMP7

Column: 41467_2017_212_MOESM4_ESM.xlsx-Hematlas-Genesets-Unnamed_390
Caption: to compute the associations of each ncRNA with over 6000 gene sets18 (Supplementary Data **3**)  Supplementary Data 3
Genes (10): ALDH1A3, CBLN1, DNMT3A, DUSP6, HSD17B4, MCOLN3, NELFE, PCDHGB7, RPS6KA6, TMEM132E

Column: 41467_2017_212_MOESM4_ESM.xlsx-Hematlas-Genesets-Unnamed_391
Caption: to compute the associations of each ncRNA with over 6000 gene sets18 (Supplementary Data **3**)  Supplementary Data 3
Genes (9): ADAP2, AIF1L, BUB3, CAMK2B, DUSP4, OGFRL1, RERE, RRAGD, ZBTB34

Column: 41467_2017_212_MOESM4_ESM.xlsx-Hematlas-Genesets-Unnamed_392
Caption: to compute the associations of each ncRNA with over 6000 gene sets18 (Supplementary Data **3**)  Supplementary Data 3
Genes (10): BACE2, CYP2E1, DGKI, FAM163A, GABRA2, HBA2, PCDHGC3, POP4, RTN1, STOM

Column: 41467_2017_212_MOESM4_ESM.xlsx-Hematlas-Genesets-Unnamed_393
Caption: to compute the associations of each ncRNA with over 6000 gene sets18 (Supplementary Data **3**)  Supplementary Data 3
Genes (11): APOL3, ETS1, GSC, LOXL2, NEFL, PCDHGC4, RBM39, REPS2, RUNX1T1, SYT12, TLK1

Column: 41467_2017_212_MOESM4_ESM.xlsx-Hematlas-Genesets-Unnamed_394
Caption: to compute the associations of each ncRNA with over 6000 gene sets18 (Supplementary Data **3**)  Supplementary Data 3
Genes (12): ALKBH5, CRHR1, CSMD1, EPHA10, HEG1, LRIG3, LRP8, MORC3, PCDHGC5, SAMD5, SLC9A3, TLE5

Column: 41467_2017_212_MOESM4_ESM.xlsx-Hematlas-Genesets-Unnamed_395
Caption: to compute the associations of each ncRNA with over 6000 gene sets18 (Supplementary Data **3**)  Supplementary Data 3
Genes (12): ADORA1, ANKRD20A1, C6orf120, ECH1, GRB10, IGFBP5, LRP11, MSC, PDGFRA, SATB1, TREX2, USH1G

Column: 41467_2017_212_MOESM4_ESM.xlsx-Hematlas-Genesets-Unnamed_396
Caption: to compute the associations of each ncRNA with over 6000 gene sets18 (Supplementary Data **3**)  Supplementary Data 3
Genes (11): ADM, CARMIL1, MED6, NBPF3, NFIX, PDE4DIP, PFDN4, SCML2, WDR36, ZFHX3, ZMYND15

Column: 41467_2017_212_MOESM4_ESM.xlsx-Hematlas-Genesets-Unnamed_397
Caption: to compute the associations of each ncRNA with over 6000 gene sets18 (Supplementary Data **3**)  Supplementary Data 3
Genes (12): ACTN1, APCDD1L, CDK14, EBF1, IGIP, LHX8, LILRB3, LRRK1, NKX2-3, SCN8A, ZNF143, ZNF404

Column: 41467_2017_212_MOESM4_ESM.xlsx-Hematlas-Genesets-Unnamed_398
Caption: to compute the associations of each ncRNA with over 6000 gene sets18 (Supplementary Data **3**)  Supplementary Data 3
Genes (12): ASIC4, ELOVL2, GRB14, LSR, OPRD1, PAQR3, PHLDA2, PRAC1, PRKAG2, SCN9A, SIX6, ZDHHC13

Column: 41467_2017_212_MOESM4_ESM.xlsx-Hematlas-Genesets-Unnamed_399
Caption: to compute the associations of each ncRNA with over 6000 gene sets18 (Supplementary Data **3**)  Supplementary Data 3
Genes (12): ABR, CREB1, GRK5, ITPKA, LTBP1, NKX6-2, PHOX2B, POLE, SDC2, TFCP2, ZIC1, ZNF326

Column: 41467_2017_212_MOESM4_ESM.xlsx-Hematlas-Genesets-Unnamed_400
Caption: to compute the associations of each ncRNA with over 6000 gene sets18 (Supplementary Data **3**)  Supplementary Data 3
Genes (10): GBP2, H4C13, HOXC8, LTBP3, MAFB, NKX3-2, PHPT1, SEL1L3, SLC30A2, TAB2

Column: 41467_2017_212_MOESM4_ESM.xlsx-Hematlas-Genesets-Unnamed_401
Caption: to compute the associations of each ncRNA with over 6000 gene sets18 (Supplementary Data **3**)  Supplementary Data 3
Genes (10): IHH, KCNK13, KLHL12, LYN, NUDCD1, OTOP2, PITX1, SEMA3D, VGLL4, ZDHHC3

Column: 41467_2017_212_MOESM4_ESM.xlsx-Hematlas-Genesets-Unnamed_402
Caption: to compute the associations of each ncRNA with over 6000 gene sets18 (Supplementary Data **3**)  Supplementary Data 3
Genes (11): CHAD, COL3A1, GPR88, HLA-B, LYSMD2, NT5E, PITX2, POT1, SEMA6D, SUGP2, WNT11

Column: 41467_2017_212_MOESM4_ESM.xlsx-Hematlas-Genesets-Unnamed_403
Caption: to compute the associations of each ncRNA with over 6000 gene sets18 (Supplementary Data **3**)  Supplementary Data 3
Genes (10): EIF4G2, GLB1L2, KIRREL3, LYZL4, NT5DC2, PITX3, RPL37A, SLC6A11, TBC1D19, TNFRSF11A

Column: 41467_2017_212_MOESM4_ESM.xlsx-Hematlas-Genesets-Unnamed_404
Caption: to compute the associations of each ncRNA with over 6000 gene sets18 (Supplementary Data **3**)  Supplementary Data 3
Genes (11): ATP2B4, BHLHE22, KCNC2, KLHL25, MAF, MXRA7, PKP1, SERTAD2, SHOX2, SPON1, WDR33

Column: 41467_2017_212_MOESM4_ESM.xlsx-Hematlas-Genesets-Unnamed_405
Caption: to compute the associations of each ncRNA with over 6000 gene sets18 (Supplementary Data **3**)  Supplementary Data 3
Genes (11): CRLF1, DOK6, DRC3, FSTL1, MAN1C1, PKP1, PLXNC1, SFMBT1, SIAH3, SYNC, YWHAZ

Column: 41467_2017_212_MOESM4_ESM.xlsx-Hematlas-Genesets-Unnamed_406
Caption: to compute the associations of each ncRNA with over 6000 gene sets18 (Supplementary Data **3**)  Supplementary Data 3
Genes (10): BHLHE22, CHODL, DDAH1, MAPK13, NIN, PODXL, PRNP, SFMBT2, SLC9A3, SPINT1

Column: 41467_2017_212_MOESM4_ESM.xlsx-Hematlas-Genesets-Unnamed_407
Caption: to compute the associations of each ncRNA with over 6000 gene sets18 (Supplementary Data **3**)  Supplementary Data 3
Genes (10): ARHGAP20, BCL10, CDK16, DGKB, FOXG1, ITGA1, MAPRE3, POU3F2, RBM12, WNT1

Column: 41467_2017_212_MOESM4_ESM.xlsx-Hematlas-Genesets-Unnamed_408
Caption: to compute the associations of each ncRNA with over 6000 gene sets18 (Supplementary Data **3**)  Supplementary Data 3
Genes (11): ALOX15, DSG2, ELAVL3, KIF4A, LIMA1, MARK1, PGM5, POU3F3, SGMS2, SH3GL2, SORCS2

Column: 41467_2017_212_MOESM4_ESM.xlsx-Hematlas-Genesets-Unnamed_409
Caption: to compute the associations of each ncRNA with over 6000 gene sets18 (Supplementary Data **3**)  Supplementary Data 3
Genes (11): ADGRL1, COL4A1, COMP, DZIP3, FOXD4L3, FRMD3, MARVELD1, POU3F4, RPRML, SH3BGRL2, SMAD6
